Gene lists read by software from the paper's tables and supplementary files (Rummagene). Names were converted to human gene symbols, whatever the organism studied; row order is not kept.

Genes (12): BDNF CDNF CNTF GDNF HGF IGF1 LIF MANF NGF NTF3 NTF4 VEGFA
Column: cells-11-03201.nxml--Abbreviation
Caption: growth factors which have altered expressions or mutations in AD patients are shown in **Table 1**  Neurotrophic factors and growth factors altered in ADNGFBDNFNT-3NT-4/5GDNFCNTFLIFCTF-1CDNFMANFCPE/NF-α1VEGFPDGFsbFGFTGFβ1TNF-αIGFHGF

Paper: PMC9600014
